Source: Rummagene, which extracts columns of genes from supplementary tables. Genes are given as human symbols even where the study used another organism, and not in the table's order.

Genes (7): MAPT IL1B BDNF ENO2 IL7 IL6 CRP
Column: fnagi-13-702231.nxml--Unnamed_1
Caption: and specificity for POCD is needed (Schaefer et al., 2019; Majewski et al., 2020; **Table 1**)  Reported biomarkers of postoperative cognitive dysfunctionS100βNSEAβTAUBDNFIL-1TNF-αCRPIL-6IL-7IGF-1AChE

Paper: PMC8296910
